Source: Rummagene, which extracts columns of genes from supplementary tables. Genes are given as human symbols even where the study used another organism, and not in the table's order.

Genes (98): ADORA2A ARPIN-AP3S2 ASXL2 ATAD5 BDP1 BLOC1S6 C4B C4B_2 CDKL5 CITED4 CNN2 CORO7-PAM16 CXorf49 CXorf49B DISC1 EIF3CL FBXO38 FSBP FSCN1 GAS6 GPR75-ASB3 GPRC5A GTF2H2C H2AC18 H2AC19 H3C14 H3C15 H4C14 H4C15 JMJD7-PLA2G4B KLHL28 KRT17 LGI2 LIMS3 MACF1 MAP4K3 MICOS10-NBL1 MOSPD3 MYO18A MYO9A NBPF10 NCOA2 NOMO3 NPIPA3 NPIPA7 NPIPA8 OGFR P2RY11 PACSIN3 PALM2AKAP2 PCDHGC3 PCNX1 PEDS1-UBE2V1 PGBD3 PLA2G4B POLK POMK PTAR1 PUSL1 RAD54L2 RAPGEF6 REL RFLNA RGPD2 RGPD8 RTN4R SCAF1 SCHIP1 SERF1A SMC5 SMN2 SOHLH2 ST20-MTHFS ST3GAL5 SULT1A4 SURF6 TBC1D3H TBC1D3I TCF7L1 THAP7 TMED8 TMEFF1 TMEM160 TP53I13 TP53TG3 TP53TG3B TPRN TRIM39-RPP21 TRIM6-TRIM34 YDJC ZBED6 ZC3HAV1L ZDHHC12 ZFC3H1 ZGPAT ZIM2 ZNF771 ZNF865
Column: Table_1.xlsx-Sup_Table_2-Supplemental_Table_2_List_of_differentially_expressed_genes_as_determined_by_RNAseq_analysis

Paper: PMC11190739
